Source: Rummagene, which extracts columns of genes from supplementary tables. Genes are given as human symbols even where the study used another organism, and not in the table's order.

Genes (9): TP53, PIK3CA, BRAF, AKT1, VHL, CDH1, EGFR, HRAS, FGFR2
Column: ott-14-2839.nxml--Significantly_Mutated_Gene
Caption: The genome sequencing results revealed actionable somatic mutations of several driver genes (**Table 1**)  Mutation Profiles of the Lung Squamous Cell Carcinoma, Renal Clear Cell Carcinoma, Prostate Adenocarcinoma and Metastatic Bone Tumor Using Targeted Exome SequencingVHLPIK3CAEGFRBRAFFGFR2HRASAKT1CDH1TP53

Paper: PMC8091866
